Source: Rummagene, which extracts columns of genes from supplementary tables. Genes are given as human symbols even where the study used another organism, and not in the table's order.

Genes (6): FGFR2, GAPDH, FGFR1, FGFR4, FGFR3, FGF5
Column: fncel-14-00237.nxml--Primers
Caption: Instrument (Roche Applied Science) using SYBR Green I Master with the primers showing in **Table 1**  Sequence information of forward and reverse primersFGF5FGFR1FGFR2FGFR3FGFR4GAPDH

Paper: PMC7417478
